Paper: PMC10197944
Source: Rummagene, which extracts columns of genes from supplementary tables. Genes are given as human symbols even where the study used another organism, and not in the table's order.

Column: jcav14p1117s1.pdf-4-EIF4A3
Caption: Supplementary figures and tables  Click here for additional data file
Genes (18): IGF2BP1, FBL, PCBP2, TIA1, UPF1, KHDRBS2, MOV10, ELAVL1, PRPF8, RBM47, HNRNPK, PTBP1, SRSF1, FUS, TARDBP, U2AF2, TAF15, IGF2BP2
